Paper: PMC5766049
Gene lists read by software from the paper's tables and supplementary files (Rummagene). Names were converted to human gene symbols, whatever the organism studied; row order is not kept.

Column: NIHMS928173-supplement-3.xlsx-Supplementary_Table_2-Supplementary_Table_2_Antibodies_used_in_this_study
Caption: pri-miR-17–92a locus (Supplementary Fig. 1b–e, the antibodies used for Western blotting are listed in **Supplementary Table 2**)
Genes (15): MYOG, PSPC1, NONO, DGCR8, HLA-C, AGO2, AGO4, AGO1, EWSR1, AGO3, TAF15, GAPDH, FUS, DICER1, RBM14

Column: NIHMS928173-supplement-4.xlsx-Supplementary_Table_3-Supplementary_Table_3_peptides_identified_by_mass_spectrometry
Caption: classes of RBPs (Fig. 1a, the peptides identified by mass spectrometry are listed in **Supplementary Table 3**)
Genes (6): PSPC1, NONO, C16orf46, MRC1, ILF3, ILF2
